Gene lists read by software from the paper's tables and supplementary files (Rummagene). Names were converted to human gene symbols, whatever the organism studied; row order is not kept.

Genes (316): ZBTB40 EVI5L MNS1 IGFBP7 RRP8 PRR33 MXRA5 MIEN1 ACOT8 NBEAL2 HLCS POLQ MBD5 FCSK MYO15A ACVRL1 KCNT2 ZNF622 DMGDH SKIC3 SHOX CRMP1 ITGA2B NOM1 SLC45A2 CDKN2A N4BP2 USH1C ITFG1 TWIST1 SHISA2 KANK3 TMEM214 SUGP1 PMEL GADD45B HECTD4 ZMAT1 PWWP2A MYRF NRSN2 CYP27A1 SVIL SRGN PKHD1 RMC1 ALG13 KIFBP KLHDC8B MYO1D DUS3L ZNF839 RBL2 DCLRE1A HELB GBA2 CENPC TAF1D SLC9A2 SUFU SPEF2 DNAJA3 TBC1D4 LETM2 MLEC TET3 TICRR RPAIN GATAD2B PPRC1 EPDR1 IGSF9 LMNB1 ABI1 GEN1 THAP12 DYSF CEP192 N4BP2L2 ADCYAP1 NOL8 MTERF2 STIM1 NRG3 OTOGL MED16 TMEM255B ACADS SPRY3 SLC38A2 SRRM1 TNMD TPBGL NOL7 SCN11A NAA30 FAN1 FBXL17 TMEM201 LMAN2 ZNF503 BRPF3 RELN CFAP184 DND1 STOX1 GNL1 CTDSPL DBX2 PKN3 RNF10 WHRN OTULIN FANCI SMARCA2 CBLN1 CATSPERE CTU2 MEP1B UTP20 MSH3 RXFP2 COL24A1 PRP4K ACSBG1 IGSF5 TMEM245 CLSTN2 MKI67 SH3D19 CFAP47 LRRC4 STARD8 SLC4A1 AOC1 MECR PRNP IRS2 EDC4 NCF2 SKA3 FOXRED1 ATP7A MINPP1 COL2A1 SYNE2 RFX4 SLC4A1AP GLA CCDC18 CDCP1 GAL3ST2 CFAP251 CTDP1 CDH5 EPHB1 VAV1 BIRC7 DOCK10 DNER EME2 OTOG REXO4 RANBP17 MAMDC4 MCAT SOCS7 ANAPC1 SLC14A2 ZNF541 TRPC3 ENTR1 STRN3 ARID3A RNLS FOXE1 ATRX PPP1R14C SLF1 DNMT1 ANKMY1 SHCBP1 EVA1B CMYA5 SULT1E1 WRN HEMK1 CAPG SGSH GAREM2 LTBP3 ROS1 TNKS FANCM PKDCC ERI2 GUK1 ERMARD NELFE ALG2 TPX2 IRF2BPL MFNG SMARCAD1 GTPBP10 CYP26C1 PARP12 SUZ12 TYW3 RNASEH2B ARMH1 SHE MYLK2 INVS PIK3R1 ABTB3 CACTIN SEC24D MAP3K9 ARID5B FRMPD2 DACH2 PINK1 MCIDAS CEP112 GGT7 SYCP2 TYW2 KCNH2 MTCH1 RBM34 GDE1 EPRS1 RECQL CACNA1S FAM135A CLSTN3 SCAF11 MPLKIP SRPK1 RAD17 PREPL TDRD12 BCAR1 ADAMTS20 CEP78 FRAS1 DRC11 FAM120B DENND6A ACOT7 INPP5B TLCD3A PIPOX CBLL1 POFUT4 DDX59 ARRDC3 MYD88 TAPT1 CCDC82 ST6GALNAC5 UBALD1 FLVCR2 SHARPIN CEP162 GAMT DSG2 GOLGA7B SLC16A13 IFT46 CTNNA1 FLT4 FBXO43 SKIC2 CCDC137 CARMIL3 MRM1 LRP2BP CAST TSPAN32 TMED4 PAN3 FAABTP PIP5K1C CENPE MRPL35 PI4K2B MRPL50 MRE11 MSI1 RGMA SETD1B ANPEP CPLANE1 RCN1 TMIGD1 LMX1B LOX CHST14 CNOT12 PTPRH PRKDC ARHGAP45 VBP1 FOXN3 IFNGR1 DHDH RIPK1 TDRKH VWCE WWC2 FZD6 RNF215 TUSC1 CDX2
Column: supp_g3.114.013482_TableS4.xls-homozygous_mutations-HGNC_symbol
Caption: Supporting Information

Genes (62): FAM184B PLCH1 LAMB4 TSEN2 NOLC1 SUN1 UBA7 ALMS1 LAMC3 DHRS13 DCLRE1B HSPA4L SYNE2 MUC6 AP1B1 GAS2L1 DNAH1 TAP1 SGCA RRP1B LTN1 PDE9A CEP350 DCTN1 STRIP2 NINL ATL2 RNF213 SIPA1L2 MEGF6 PRICKLE4 STARD9 TASOR2 SETX OBSCN FOXG1 PMEL GABRB1 MRPL1 NES PLCXD2 HPS4 PLXNA1 BSPRY PAX2 SHANK3 URB1 WDR75 MAP1S KSR2 MUC4 RP1L1 PHF3 NACAD NKTR RCBTB1 CCDC180 PLEKHG4 DDX31 NHERF1 PKDREJ KIAA0930
Column: supp_g3.114.013482_TableS4.xls-heteroallelic_mutations-HGNC_symbol
Caption: Supporting Information

Genes (376): IFNGR1 ACSBG1 DOCK10 RRP8 TICRR PWWP2A KIFBP FLT4 SLC45A2 TWIST1 INVS MRE11 CAST RAD17 NES PIK3R1 DSG2 KSR2 CCDC18 MXRA5 LTN1 SCAF11 VWCE BRPF3 FAM120B CFAP251 RMC1 MIEN1 GOLGA7B DND1 MFNG CYP27A1 PHF3 RGMA LRP2BP FAN1 ANPEP TMEM255B MRPL1 ARMH1 POLQ TLCD3A TRPC3 DBX2 ERMARD LRRC4 DCLRE1B CEP350 ARHGAP45 TSEN2 SHCBP1 SLC4A1 PKDCC CBLN1 MBD5 RNLS SKIC2 GGT7 MAP3K9 MUC4 WWC2 DUS3L NKTR SRRM1 NCF2 SVIL N4BP2L2 SGSH PRR33 FOXG1 CFAP47 PLXNA1 MPLKIP EPHB1 TET3 WHRN USH1C PRP4K RIPK1 RRP1B OTOG PREPL RCBTB1 GEN1 GATAD2B EPRS1 ST6GALNAC5 SETX PDE9A TAF1D NRSN2 SMARCAD1 TSPAN32 CEP78 SLC38A2 SEC24D DMGDH TAP1 GAREM2 LMAN2 IGSF5 SRPK1 ATP7A GTPBP10 ANKMY1 NHERF1 CEP162 EDC4 CDKN2A NAA30 MTERF2 DCTN1 ACVRL1 GBA2 URB1 MRPL50 ATRX ZBTB40 HECTD4 STRN3 MINPP1 RNF213 MTCH1 CDX2 SETD1B LTBP3 MYLK2 PPP1R14C CFAP184 NINL CTU2 MYD88 RXFP2 VBP1 PKDREJ IFT46 DHDH SHE DDX31 FBXL17 OTOGL INPP5B FOXE1 CATSPERE THAP12 ARRDC3 SLC16A13 PLCH1 ALMS1 N4BP2 DRC11 TDRD12 RPAIN VAV1 PI4K2B PIPOX PAN3 CNOT12 KANK3 SUN1 LETM2 RBM34 MCIDAS TMIGD1 GABRB1 SKIC3 SUZ12 HPS4 SKA3 CARMIL3 CCDC180 MNS1 MUC6 PRICKLE4 MECR IGFBP7 BSPRY PARP12 SUGP1 NELFE SHANK3 STIM1 BCAR1 GNL1 ENTR1 PINK1 SCN11A FAM184B NACAD FRAS1 DHRS13 NOL8 ADCYAP1 RFX4 RCN1 FANCI CMYA5 UTP20 SULT1E1 HEMK1 TYW3 ARID3A AP1B1 MAP1S HELB TYW2 TBC1D4 CLSTN2 SLC4A1AP SHOX EPDR1 CHST14 CACNA1S SH3D19 MYRF OTULIN COL2A1 PLCXD2 ACADS KCNT2 PIP5K1C REXO4 KIAA0930 DNAJA3 TUSC1 ITGA2B FRMPD2 TMEM245 CTDP1 SIPA1L2 CENPE MLEC LMX1B NRG3 ADAMTS20 DDX59 ACOT8 CDH5 PMEL RP1L1 RECQL GUK1 FCSK KCNH2 WDR75 STARD9 SHISA2 NOL7 NBEAL2 IGSF9 MSI1 MAMDC4 SUFU TASOR2 GAS2L1 GADD45B SRGN FANCM NOM1 ABTB3 DENND6A CACTIN CTDSPL FBXO43 PTPRH ZNF541 FLVCR2 EVA1B RNASEH2B GDE1 PKN3 ITFG1 TNKS CAPG PRNP CEP192 ZMAT1 ABI1 DNER ARID5B NOLC1 TMED4 ANAPC1 ERI2 DNMT1 SPEF2 DNAH1 TPBGL LMNB1 DCLRE1A CLSTN3 KLHDC8B PLEKHG4 TAPT1 SLF1 MKI67 MEP1B STOX1 CEP112 STARD8 CYP26C1 TPX2 RNF10 MSH3 MRM1 SLC9A2 TMEM214 CCDC137 IRS2 SLC14A2 LOX CRMP1 ZNF622 FOXN3 CCDC82 RELN TDRKH SHARPIN IRF2BPL ATL2 EME2 SPRY3 MEGF6 FOXRED1 PRKDC SGCA WRN ZNF503 MCAT SMARCA2 DACH2 BIRC7 CPLANE1 PKHD1 ALG13 PAX2 MYO1D AOC1 CENPC CDCP1 TNMD PPRC1 CBLL1 FAM135A STRIP2 POFUT4 ZNF839 GLA DYSF GAL3ST2 LAMB4 EVI5L MYO15A MED16 SOCS7 OBSCN MRPL35 HSPA4L TMEM201 COL24A1 UBALD1 RBL2 RANBP17 ALG2 FAABTP ROS1 UBA7 RNF215 HLCS LAMC3 SYNE2 ACOT7 FZD6 CTNNA1 SYCP2 GAMT
Column: supp_g3.114.013482_TableS4.xls-all_Hs_homologs-Gg_HGNC_symbol
Caption: Supporting Information

Genes (465): SRRM1 SHARPIN GABRB1 RBAK PARP12 PLCH1 OTOG OR51V1 IRF2BPL CFAP251 OTULIN RIPK1 CD55 PMEL ERI2 ADAMTSL4 ZNF33A CDCP1 CENPC DYSF RP1L1 SLC16A13 PCDHA9 STARD9 CHMP2A MYLK2 CBLL1 PIP5K1C ZMAT1 PCDHA13 CTNNA1 MECR PCDHA11 LMAN2 TMIGD1 PCDHA1 CFAP47 IRS2 CHST14 FANCI IFNGR1 ARHGAP45 REXO4 CUL9 ZNF541 SIPA1L2 MKI67 FBXL17 TET3 CLSTN3 CLDN24 FAM120B COL2A1 IGFBP7 RGPD3 WHRN DCTN1 PCDHA5 GBA1 NRG3 FAN1 ADCYAP1 SRPK1 SLC4A1 PI4K2B AP1B1 FCSK STRN3 DSG2 ACVRL1 MCIDAS TMED4 GADD45B ATL2 TLCD3A LAMB4 CAPG ALG1 CTU2 MSH3 DNMT1 SLC45A2 EPRS1 PHF3 PRP4K RANBP6 INPP5B DUS3L LAMC3 ALG13 LRRC4 TPX2 SCN11A PLEKHG4 TMEM201 FZD6 DNER RPAIN SLC14A2 DUOXA1 MAP3K9 MRPL35 CCDC18 CEP192 ARMH1 DHDH RNF213 DENND6A NINL INVS SPEF2 PLCXD2 ITFG1 OBSCN GTPBP10 CRMP1 TDRKH FRMPD2 PINK1 PLG ZNF717 SLC38A2 MPLKIP GNL1 CBLL2 PAX2 CEP350 NOL8 CLEC2B CFAP184 MIEN1 URB1 STRIP2 LDLR SPAG5 CEP162 MXRA5 SUFU RRP1 CBLN1 PCDHA12 BCAR1 PKDREJ FAABTP SYCP2 CEP78 HSPA4L ABI1 TYW2 DSG4 LMNB1 NES GEN1 RANBP17 CMYA5 ITGA2B MUC6 OR5J2 CCDC82 MBD5 CTDP1 ACOT7 MROH2A PKHD1 GP1BA OR51B4 CYP27A1 GDE1 KIFBP NBEAL2 NACAD USH1C FOXN3 GGT7 TUSC1 RGPD5 PWWP2A IFT46 TICRR MYD88 MEGF6 SYNE2 NOM1 RMC1 RXFP2 DDX31 LMX1B NRSN2 PCDHA4 ABCB5 FAM184B EDC4 SVIL C2orf69 ARID3A CNOT12 RNLS MINPP1 PCDHA10 SRGN FBXO43 MNS1 MUC19 MFNG RBM34 FAM135A SETX GUK1 CFAP221 HYDIN RRP1B HFE STOX1 MYRF TAPT1 ZNF774 CCDC137 MTERF2 RGPD6 SKIC3 SHCBP1 MRPL1 YY1AP1 DUOXA2 TASOR2 CORO1B SGCA TYW3 SCAF11 ZNF12 NOL7 NELFE ANPEP KLHDC8B ENTR1 SIRPB2 ARID5B SLC6A3 POFUT4 ZNF385A ZNF33B PREPL ANAPC1 PPP1R14C CPLANE1 PCDHA2 PPRC1 PCDHA3 IGSF9 PZP CLEC2A TDRD12 SHISA2 EPDR1 PRKDC RGMA ZNF622 SKIC2 ZNF334 ACADS ZNF835 PRSS1 DNAH1 PDE9A RGPD8 WDR75 SNX2 TPBGL RNF10 CLEC2L CTDSPL GAMT ALG2 DDX21 TAP1 MYO1D FOXE1 FCGRT HPS4 IPO5 CCDC180 CYP26C1 TNMD SLC9A2 SUZ12 KANK3 SUN1 RFX4 STARD8 SKA3 GBA2 TRPC3 ZBTB40 EPHB1 N4BP2 WWC2 ARRDC3 SMARCA2 DHRS13 SUGP1 MSI1 OTOGL LETM2 RNF215 MCAT GOLGA7B IGSF5 GLA POLQ CBLIF MR1 MRPL50 COL1A1 KCNH2 STIM1 MLEC RGPD1 SULT1E1 LTBP3 SLC4A1AP DACH2 RCN1 SH3D19 MEP1B DSG1 PKDCC BRPF3 MAMDC4 SHOX HECTD4 MRE11 ACOT8 RGPD4 KIAA0930 DMGDH MED16 KCNT2 CDX2 COL3A1 RNASEH2B SPRY3 GON4L MTCH1 CACTIN ZNF839 NAA30 EVI5L OR51B6 TCP11L2 FLVCR2 TMEM255B SETD1B ROS1 LOX GATAD2B PIK3R1 PAN3 PCDHA8 PKN3 CEP112 CENPE RAD17 MRO VAV1 RECQL PLA2G1B DCLRE1B RELN NOLC1 TAF1D MUC5AC GCFC2 RRP8 TMEM214 NOMO3 CDH5 ABTB3 DOCK10 MAP1S PCDHA7 SEC24D EME2 KSR2 LRP2BP COL24A1 ALMS1 CLSTN2 NCF2 ZGPAT TNKS A2M ADAMTS20 PLIN5 DNAJA3 NOMO1 TSPAN32 WRN DSG3 UTP20 THAP12 VWCE SLF1 ANKMY1 RBL2 SMARCAD1 LPA MUC4 ST6GALNAC5 EVA1B PLXNA1 CLEC2D TBC1D4 PRKACA UBALD1 VBP1 NKTR GAS2L1 LTN1 DBX2 ZNF630 CAST DND1 SHANK3 SGSH DRC11 AZGP1 HLCS NHERF1 HEMK1 DCLRE1A AOC1 FOXRED1 CUL7 UBA7 RCBTB1 CATSPERE MYO15A PIPOX ZNF503 ATP7A TMEM245 FRAS1 DDX50 SHE CACNA1S GAL3ST2 FANCM NRXN2 GAREM2 CLDN22 DDX59 ERMARD PTPRH ATRX PRSS3 PRNP CARMIL3 RGPD2 BSPRY PCDHA6 TWIST1 TSEN2 HELB FLT4 BIRC7
Column: supp_g3.114.013482_TableS4.xls-all_Hs_homologs-Hs_Ensembl_gene_ID; supp_g3.114.013482_TableS4.xls-all_Hs_GO-Hs_Ensembl_gene_ID
Caption: Supporting Information

Genes (471): DDX50 SVIL ZNF33B USH1C LRP2BP TRPC3 SEC24D CATSPERE ABTB3 CTDSPL WHRN RNF10 PRKACA GOLGA7B EVI5L SRGN OR51B5 RCN1 SUN1 GADD45B ACADS PINK1 RFX4 RIPK1 ABCB5 STRN3 OTULIN PKHD1 FCGRT MRPL35 GTPBP10 LMAN2 PAN3 ARMH1 CLDN24 FBXO43 HEMK1 COL24A1 EDC4 ALMS1 CNOT12 SCAF11 HSPA4L ZNF630 CHST14 VAV1 LPA ZNF622 CORO1B CUL7 ACOT8 BRPF3 RBM34 DSG4 MYO15A SPAG5 FAABTP ZNF33A PZP CBLL1 DHRS13 PIP5K1C PLCH1 NRG3 SOCS7 CLEC2B KIFBP EVA1B CFAP47 RANBP17 EPRS1 PHF3 SLC4A1AP TMEM245 TET3 GNL1 IRF2BPL NELFE OR5J2 NKTR SIPA1L2 ITFG1 ZNF839 TPBGL DSG1 SPEF2 KIAA0930 TDRKH GUK1 MYLK2 NRSN2 GATAD2B DOCK10 GBA1 SIRPB2 VBP1 UTP20 RNASEH2B ZNF717 GAL3ST2 DDX21 AOC1 RGPD4 CARMIL3 CUL9 LAMC3 TYW2 MR1 PCDHA3 WWC2 COL1A1 FCSK CCDC137 ADCYAP1 RGPD2 BIRC7 ARID5B ANPEP MECR CEP350 WRN TNKS ZGPAT PCDHA2 NOMO2 AZGP1 TWIST1 CBLL2 VWCE RECQL MSI1 PCDHA12 ANAPC1 CFAP221 CACNA1S EPDR1 MYO1D KLHDC8B RXFP2 KCNH2 SMARCAD1 GABRB1 CACTIN GCFC2 ZNF774 SYNE2 ACOT7 FOXRED1 MNS1 NAA30 PRICKLE4 GAS2L1 STRIP2 MKI67 NACAD TICRR SRPK1 DSG3 LTN1 STARD9 ZNF835 TSPAN32 DENND6A CTDP1 CLSTN3 RPAIN MPLKIP PIPOX KSR2 CMYA5 SHOX SLC4A1 DCTN1 ST6GALNAC5 REXO4 IFNGR1 GDE1 HELB SLC38A2 RBL2 DUOXA2 CAST PCDHA13 RBAK DSG2 CCDC18 DUOXA1 CDCP1 CAPG TAP1 ZNF503 ZNF385A CCDC180 IGSF9 RMC1 PTPRH GGT7 RGPD6 MFNG FRAS1 ATL2 ARHGAP45 SHCBP1 SLC9A2 OR51B6 PCDHA7 FANCI MUC4 SETD1B RNF213 INVS URB1 STIM1 TNMD TUSC1 CENPE OR51B4 GP1BA STOX1 ENTR1 TASOR2 MUC5AC IFT46 TAPT1 POLQ PIK3R1 SHISA2 MYRF MIEN1 ALG13 TMIGD1 PLEKHG4 DDX59 TMEM201 BSPRY PRNP LDLR PCDHA11 IRS2 PCDHA4 CDH5 MAP1S ARID3A PCDHA1 SHARPIN DRC11 PLXNA1 CPLANE1 STARD8 RGPD1 OBSCN MEP1B DNAH1 OTOGL NOM1 FAM135A FZD6 SLF1 CYP27A1 PPP1R14C PWWP2A POFUT4 HECTD4 CD55 MCIDAS ERI2 CFAP184 SULT1E1 PAX2 TSEN2 RNLS PLA2G1B LAMB4 SLC16A13 SUZ12 MCAT PKN3 CLSTN2 LRRC4 GEN1 PREPL TAF1D SYCP2 SGSH ARRDC3 CLEC2D RNF215 TMED4 FRMPD2 ALG1 WDR75 MTERF2 NOMO1 MEGF6 EPHB1 DYSF MBD5 ZBTB40 IGFBP7 TLCD3A CCDC82 CEP112 SGCA TDRD12 FOXN3 MUC19 TBC1D4 KANK3 MRO SLC45A2 NRXN2 CTNNA1 HPS4 SKA3 UBALD1 NHERF1 FANCM NINL COL3A1 CLEC2A ZNF541 CEP78 FAM120B LMX1B OR51V1 RRP1B PCDHA9 FBXL17 NOL7 SPRY3 MRM1 PPRC1 RP1L1 CEP162 PCDHA8 GAREM2 NOMO3 SNX2 ITGA2B TMEM255B KCNT2 C2orf69 PLCXD2 DMGDH DNAJA3 MINPP1 CBLN1 INPP5B SKIC3 PRSS3 MTCH1 MXRA5 RGMA ROS1 ZMAT1 LMNB1 ZNF334 ADAMTS20 MYD88 GLA TPX2 EME2 DNER TYW3 DCLRE1B DHDH YY1AP1 MAP3K9 RAD17 DDX31 DACH2 SKIC2 COL2A1 ATP7A THAP12 LTBP3 OTOG FLVCR2 DBX2 ABI1 RGPD3 PDE9A TCP11L2 FAN1 MRPL1 NOL8 GBA2 MRE11 RRP8 PRSS1 SUFU DNMT1 MAMDC4 NES ANKMY1 MSH3 SH3D19 SRRM1 ERMARD AP1B1 SUGP1 SHE GON4L CTU2 RGPD5 BCAR1 PMEL RCBTB1 CFAP251 FAM184B PI4K2B SCN11A PLIN5 RANBP6 CLDN22 PRR33 RRP1 HLCS A2M DND1 PCDHA6 SMARCA2 LETM2 PLG MLEC PKDCC SETX CEP192 PCDHA5 UBA7 MUC6 RELN CLEC2L PRKDC DUS3L ADAMTSL4 CRMP1 HYDIN CENPC GAMT PCDHA10 SHANK3 MED16 HFE RGPD8 LOX OR51B2 PRP4K MRPL50 IGSF5 ZNF12 DCLRE1A CHMP2A ALG2 SLC6A3 N4BP2 NOLC1 ATRX SLC14A2 ACVRL1 MROH2A CYP26C1 FOXE1 NCF2 CDX2 FLT4 IPO5 TMEM214 PARP12 NBEAL2 PKDREJ
Column: supp_g3.114.013482_TableS4.xls-all_Hs_homologs-Hs_HGNC_symbol; supp_g3.114.013482_TableS4.xls-all_Hs_GO-Hs_HGNC_symbol
Caption: Supporting Information

Genes (379): LOX TSEN2 SETD1B BIRC7 ADAMTS20 TAF1D ATP7A PCDHA11 MYRF SLC4A1 CACTIN SUZ12 ENTR1 URB1 PPP1R14C USH1C ITFG1 SPEF2 CENPE SGCA GTPBP10 MYLK2 STRIP2 ZNF541 CFAP184 TASOR2 ATL2 CTDP1 MEP1B RIPK1 CFAP251 SHANK3 SHE OTOGL GEN1 PRP4K TNKS RGMA IFNGR1 RNASEH2B SCAF11 RNF215 RECQL SHISA2 IGFBP7 CAST PMEL SKIC3 DNMT1 MSI1 NOL7 CCDC180 MUC4 KLHDC8B DBX2 ZNF622 SRGN CCDC18 NHERF1 CTNNA1 EVI5L FOXN3 MFNG NRSN2 TCP11L2 MIEN1 SLC38A2 TPBGL DDX59 PIP5K1C CEP192 LTN1 SUFU MRPL1 RRP1B SVIL TNMD TMED4 DYSF NACAD FAN1 RFX4 ABTB3 PDE9A LMNB1 CDX2 DSG2 RRP8 TYW3 PRNP FANCI SEC24D CFAP47 DACH2 NRG3 LMAN2 FAM135A POFUT4 SYCP2 CDCP1 CBLN1 CEP112 NELFE RNF213 TICRR KCNT2 NRXN3 COL2A1 PARP12 PKHD1 MBD5 KIAA0930 RP1L1 BSPRY SLC9A2 NKTR RCN1 FLT4 STRN3 RNF10 FRAS1 CAPG MAP1S ARID3A FBXL17 MED16 DCTN1 OTOG MPLKIP CCDC137 N4BP2 STOX1 MCAT LRP2BP CYP26C1 UTP20 FOXRED1 MRPL35 ITGA2B RMC1 EPRS1 WRN ACOT8 MNS1 MAMDC4 PTPRH HLCS ALG2 EME2 ANAPC1 SGSH MUC6 ST6GALNAC5 CDH5 MYO15A EPDR1 ACADS ANPEP PKDREJ BRPF3 REXO4 GDE1 IRS2 KIFBP AOC1 ROS1 NCF2 VWCE PKN3 MAP3K9 SOCS7 FAM184B STARD9 AP1B1 TDRKH SUN1 RPAIN TCOF1 DCLRE1B SMARCAD1 GABRB1 GAREM2 CEP78 MXRA5 PIPOX VAV1 MSH3 FLVCR2 WDR75 SLC16A13 SMARCA2 GADD45B STIM1 CYP27A1 FRMPD2 DNER CEP162 KSR2 KCNH2 GNL1 FAABTP MKI67 DHRS13 EVA1B FANCM EDC4 RAD17 FCSK POLQ SPRY3 ADCYAP1 TPX2 PREPL SRRM1 FZD6 SYNE2 MRE11 LRRC4 SIPA1L2 GOLGA7B SNX2 ZMAT1 CARMIL3 TMEM245 SCN11A LAMB4 CLSTN2 CPLANE1 NBEAL2 ZNF503 SETX ATRX RANBP17 SHARPIN CTU2 NOL8 DNAJA3 PRKDC ARMH1 PI4K2B MCIDAS GBA2 IGSF9 CLSTN3 CBLL1 SLC14A2 ARHGAP45 TET3 MRPL50 UBALD1 TSPAN32 TLCD3A HECTD4 CMYA5 UBA7 PINK1 IGSF5 DDX31 DUS3L PIK3R1 TDRD12 SH3D19 PAN3 PWWP2A N4BP2L2 ACSBG1 ZNF839 RELN FOXE1 ANKMY1 CNOT12 GGT7 SKA3 ARRDC3 TRPC3 SKIC2 SLF1 MECR PLEKHG4 HPS4 STARD8 ARID5B PRR33 MTCH1 TMEM201 GAL3ST2 ERI2 LTBP3 ERMARD ACOT7 TUSC1 CACNA1S DND1 DHDH FBXO43 NOLC1 SRPK1 LAMC3 EPHB1 DENND6A KANK3 ABI1 CDKN2A TMIGD1 GLA SLC45A2 PLCXD2 NES CENPC HEMK1 VBP1 RNLS OBSCN CCDC82 NOM1 COL24A1 NINL RXFP2 TAPT1 MINPP1 GAS2L1 PKDCC ALG13 DMGDH DRC11 LETM2 LMX1B RBL2 PPRC1 RCBTB1 GAMT HELB MEGF6 MYD88 MYO1D MRM1 TAP1 OTULIN GATAD2B ACVRL1 WHRN CATSPERE TWIST1 IFT46 HSPA4L INVS DNAH1 NAA30 MLEC DOCK10 PAX2 TMEM255B SULT1E1 TBC1D4 GUK1 SLC4A1AP IRF2BPL PHF3 BCAR1 ZBTB40 MTERF2 PLXNA1 INPP5B DCLRE1A FOXG1 CEP350 SUGP1 PLCH1 FAM120B ALMS1 SHOX WWC2 TMEM214 PRICKLE4 TYW2 THAP12 CHST14 RBM34 SHCBP1
Column: supp_g3.114.013482_TableS4.xls-all_Gg_GO-Gg_HGNC_symbol
Caption: Supporting Information

Paper: PMC4232548
